Gene lists read by software from the paper's tables and supplementary files (Rummagene). Names were converted to human gene symbols, whatever the organism studied; row order is not kept.

Genes (32): EMILIN2, TRANK1, MUC4, ARMC2, KDM4D, MYO1A, MAP1B, HOXA5, PRSS3, MSH6, OR2AP1, ZNF599, PAX2, ABCA4, TEX15, FXR2, PANX3, BICD1, ZNF777, ELL3, DNAH1, TEX10, GUCY2F, HPX, CDCA2, DNAH9, PIRT, MUC16, BCOR, ACOXL, CYP4F2, CDH5
Column: v1.xml-Table_1-Gene_Target

Paper: PMC5507580
